Paper: PMC3454460
Source: Rummagene, which extracts columns of genes from supplementary tables. Genes are given as human symbols even where the study used another organism, and not in the table's order.

Column: v1.xml-Table_2-Gained_DNA_methylation
Genes (18): AMMECR1, BCL2L10, CDX4, ESX1, GPC3, GPR50, IL1RAPL2, LRCH2, NHS, RAB9B, REPS2, SOX3, TCEAL3, TCEAL4, TCEAL7, TMEM164, TSC22D3, ZCCHC12

Column: v1.xml-Table_2-Lost_DNA_methylation
Genes (19): ASCL2, BHLHE23, CBLN4, DMRT2, DRD5, EXOC3L2, FOXD4L1, FOXD4L4, H3C11, H3C3, H4C13, H4C6, LY6H, MAL, NEUROG1, ONECUT1, SYT6, TFAP2D, TTLL7

Column: v1.xml-Table_2-No_change_in_DNA_methylation
Genes (20): BCAN, COL12A1, ELMOD1, EPB41L4A, EPHA4, GNAO1, HS6ST3, IL20RA, KCNJ2, NR4A3, PIP5K1B, PTGER4, SFT2D2, SIX1, SNX7, TBXT, TIGD3, VDR, VGLL2, ZBTB7A
